Paper: PMC11831233 (part 5 of 20)
Gene lists read by software from the paper's tables and supplementary files (Rummagene). Names were converted to human gene symbols, whatever the organism studied; row order is not kept.

Column: NIHMS2052781-supplement-4.xlsx-LNCaP95_CDS_262_DOWN_inCPSF1sh-Unnamed_6
Genes (257): LEO1, SCML1, SELENOP, SIL1, HMGB2, SSU72, CIRSR, NEK2, IARS2, BEND7, CEP70, MLLT3, TARS3, OTUD3, PIAS2, SPIN2B, PJA2, MXI1, TFPI, KBTBD2, SNW1, IRF6, CCP110, LIMCH1, ANKZF1, CNTRL, CCDC167, HMMR, EIF2A, CFAP251, WDR45B, PSME1, ATF4, HNRNPC, USP42, ZNF292, FAM13A, MARK2, PRR11, RB1CC1, CCDC28B, RPL37A, PRPF18, TPM4, KRABD2, RBPJ, C1orf21, RPL26L1, BNIP3, CCNL1, TCEAL3, TPT1, SYNRG, ZNF337, GNPTAB, NUPR1, EZH1, SPIRE1, ASPM, KDM7A, PNRC2, CLK1, MEAF6, WEE1, SLC16A1, TM9SF1, TSLIG3C, YTHDC1, NARF, MINDY2, CCNA2, NOL3, BRD8, LUC7L, CCPG1, REL, GSTA1, RSBN1, DEGS1, LNPK, TAF5, COPB1, CCDC6, ZNF841, CCZ1B, IDI1, CARS1, CCSAP, CSDE1, MED30, SAT1, DLGAP5, HSPA5, TMF1, G2E3, JMJD1C, RPL34, RLF, HJURP, ZRANB1, ESCO1, MIMS1, CBX4, ZCRB1, KIF14, ZNF200, CKAP2, ANP32E, LPIN2, MAPK6, MYNN, ACAT1, OSBP, NUF2, RPS25, KMT2E, CWC25, RPL12, CEP152, MIA3, WASL, PPP1R2, ZNF433, CFDP1, PWWP2A, TTC32, ATP1A1, PEX11A, PLOD2, ATG14, KCNK1, NAMPT, CTNNAL1, XRN1, GOLGA2, ITPRID2, OGA, ZNF510, ME1, ZNF350, SKA3, LIFR, TRIB2, ZMYND8, PTPRR, JMY, FZD3, LDHA, DSP, DGKD, FNBP1L, EMC2, PDCD10, PDHA1, ZNF528, SERF1B, ZNF562, ZGRF1, GAS2L3, ATXN3, CALM2, PPFIBP1, GOLGA1, TNKS2, GKAP1, NDUFS6, PACSIN2, BABAM2, TSG101, ENO1, KDM3A, LPAR6, PPP2R2A, USO1, SAP30, CCDC174, ZCCHC2, ZNF268, ZNF830, FAM162A, COPB2, ZNF669, KIF23, ZNF93, ARL6IP1, PTPN12, RPS24, ZNF207, GPCPD1, NDC80, ANKRD12, ZNF138, SMAP2, RNMT, PTPRM, GOLGA4, TXNRD1, INTS6, ACBD3, ELL, SIPA1L2, TARS1, KLK2, STRN3, WASF2, PTTG1, ABCA5, OPTN, MIS18BP1, SPICE1, DRAP1, AFF4, ARHGAP28, CENPE, GFPT1, DNAJC25, HEBP2, IRF2BP2, ADD3, ENY2, SERF1A, RYBP, BRWD3, CTDSPL2, CAST, EHF, CCDC186, DDIT3, AURKA, ABCC4, COX20, UQCRB, KLF3, PNRC1, MORC3, ACTR6, PAIP2, CDK1, VEGFA, SORT1, ARFGAP3, RSRC2, FTH1, MTF2, PNPLA8, MIGA1, TMEM263, RAD1, DAAM1, RAB11FIP1, P4HA1, PRPF39, NCBP2, CDC7, CYTH3, SNAPC1, AGL

Column: NIHMS2052781-supplement-4.xlsx-LNCaP95_10kb_1377_UP_inCPSF1sh-Unnamed_6
Genes (1357): THUMPD1, KICS2, SRSF6, CAPN13, SERINC5, SOX4, ACTG1, UTP15, STUB1, NOTCH2, NDC1, TMEM250, SRM, MZT2B, ARFGEF1, ZFAND2A, PTGES3, EIF5, POLR3E, PREP, GUF1, BEX3, TUBA1C, CHMP3, ZNF260, DLGAP4, RPL27, TUSC3, SLC39A3, COA1, ZNF181, YDJC, ATXN2L, PTPRA, CEP120, UBP1, MRPS28, DPF2, SMAD4, NUFIP2, RHOD, MAP2K4, PPP2CB, RASEF, PIGK, ROGDI, FBXO5, SFPQ, AIMP2, RPRD1A, TMEM89, MRPS22, IQUB, AP2A2, KBTBD2, THUMPD3, NF1, SKIC8, C1orf198, MRPL17, HGD, GORASP2, TMEM164, RWDD1, KDM5B, ADPRM, CORO7-PAM16, MAB21L4, ECPAS, RUBCN, ZNF33A, GTPBP10, CNOT6L, CTBP2, KCTD20, LARP4, NOP56, BFAR, ZFAND5, TBC1D9, TOP1, SELENOP, EIF4H, CHCHD10, BCAS2, HMG20A, CDC42BPB, RMP64, H2BC15, MRTFB, CAMK2D, PLPP1, UGT2B11, PSMB1, ZNF25, ZFP2, PAAF1, CLIC4, H6PD, RNF216, NAF1, MICU2, TBC1D3G, UPB1, RTKN2, WDR75, DTWD1, HNRNPDL, CCDC149, HIPK2, FYRD1, ACACA, UBR3, SPRED1, TRAPPC13, CAPRIN1, FBXO4, PXN, EPB41L5, EIF4E2, KLHL20, ITGB1, MPZL1, PCDH1, ANKS1A, DNAAF2, CZIB, LARP1, THEM4, HACD3, SLC25A3, JMJD4, FAABTP, CISD2, PTGR1, CHRAC1, BZW2, MYC, NAPG, ZNF24, AHCYL1, SLC22A5, ZNF519, C1orf21, SYPL1, RNF146, SPCS1, UBE2K, PSMC4, IL9R, FADS2, MEX3C, ARL6IP5, FOXA1, FERRY3, TRIB3, RTRAF, ASNS, RNF114, MAOA, CHTOP, PIK3CD, COPS8, PDK1, ZBED8, PCID2, UBE2R2, WDR59, CTSC, MYH9, TMEM248, C11orf58, DLG1, DYRK4, CDK1, HIBADH, PEX11B, RUMY4, KIAA2013, RCL1, SRSF4, RXRA, LIAS, CLPB, PMPCA, GDF15, ARK2N, KANSL3, RPL7, RPL13, RPL22L1, EPDR1, DYNC1H1, ZNF800, ZMIZ2, TP53INP1, USP9X, UQCRH, TMEM260, EIF3I, MAP1LC3B, STK33, BCL2L1, RPP38, GLCCI1, NIF3L1, RABGGTB, GMCL1, NOMO2, ARHGAP28, BZW1, MIEN1, CHMP2B, PPARGC1B, FAM13A, GLUL, MAGEB17, AASDH, RAB7A, MIMS2, ZNG1E, TXN, DCUN1D5, DSG2, LRRN1, DOCK7, CRTAM, ZNF746, TXNL4A, CDC27, USF3, ALDOA, PARG, SMC3, SUMO2, LETMD1, SLC9B2, RBPJ, CSNK2A1, ARIH1, GYG1, ASXL2, DDX17, CDV3, MPC1, ARHGEF11, POLR1A, CENPK, PSPH, RPS29, MYO10, LDAF1, CCDC90B, PLEKHA1, DRAP1, ZNF146, FOCAD, DXO, RPL37, H4C12, CERS2, ABCE1, CDC42SE1, SLC25A13, DUSP26, ADK, CWF19L2, DCLRE1C, MRPS21, TIGAR, UBE2B, C2CD3, UBQLN4, ELK1, NEK9, SMNDC1, TRRAP, NOP16, LPCAT1, FER, BAZ2A, PARP4, HYOU1, PIGN, CSK, FECH, CYB561, CCDC62, F11R, INTS4, EXOSC8, IMMT, SLC38A1, PATZ1, BCL9L, PRUNE2, BLZF1, RSPH4A, ZYG11B, ERH, DBR1, MICAL2, AR, CNTROB, KRTCAP3, CNDP2, RNF145, INO80, FLVCR1, KDM3B, FBXO36, FAM229B, CISD1, ITSN2, HSDL2, DIDO1, DCTN5, CRTAP, ABI2, BCAP29, ZC3H14, PHF8, NCAPH, SPAG9, LAS1L, MYO19, EED, FOLH1, PRDM15, CEBPB, GOT2, PIP4K2A, GLYATL2, WDR33, DUSP12, METTL26, MESP1, AMN, DHX9, DDIT4, CCNE2, DYNLT2, LRCH1, SMIM30, KPNA4, YEATS4, MOCOS, CYREN, RNF187, GSTM3, RHOV, MTARC1, HSP90B1, LAMA3, KCNMB3, DCTN4, ALDH3A2, ADIPOR1, CTSZ, HSD17B11, TAMALIN, BANF1, ASTL, BCOR, AIDA, RGMB, PSKH1, SPCS3, XTBD1, RPL15, PDE8A, PITPNB, NSD2, TOMM20, RPL5, DHX15, NDUFS4, DCLRE1B, SFT2D3, DEPDC1B, RPS17, SRSF3, PTPN1, AP1AR, BBS2, PEX3, BTG3, LYSMD3, NSUN2, CHCHD3, LAMC1, MAL2, HBS1L, LRRCC1, GALNT10, STEAP3, F2RL1, RNPC3, KRIT1, PHAX, HNRNPH1, ZNF652, MRPL36, VHLL, PLXNA1, CACYBP, NBPF1, PHC3, ZNF706, CENPN, NPIPB3, RIMS3, AP3B1, TMEM254, PCDHB5, GCC2, MARVELD1, FAM47E-STBD1, NNMT, PDSS1, MANBAL, ZFAND1, SNX27, EIF4A2, NAA38, SPRY1, GTF3C6, PHIP, PKD1L1, ABCD3, MTRF1, EZH1, IFT56, ZNF639, OGFOD3, MINDY3, APH1B, TMEM33, DNAJC22, CYP2U1, EIF4G2, PALLD, ATP23, RPL32, WDR41, NET1, MPC2, FEM1A, PRAG1, RSRC2, PRPF19, DEXI, RBM3, MBLAC2, BRIX1, DUSP1, SLC16A9, RNF126, SLC39A6, SLC33A1, NIPA2, ZNF227, SPA17, CUL1, BAMBI, STARD5, MYL12A, BLNK, ALYREF, POLR1D, MMADHC, SMARCC1, SPOCK1, NDUFAF3, GBE1, GTF2H2, DCAF16, IER5, RPRD2, MKI67, LRRC28, STT3B, DEPDC1, YOD1, PTPRN2, CWC27, SLC35F6, NSMCE3, SMAP2, RRM2, HLCS, AP1S3, EEF1B2, PRKCZ, DCP1B, MFSD8, GIN1, ZXDC, SYAP1, GDE1, CRKL, VTI1B, NOB1, H2BC18, HSPA9, REPIN1, PIEZO1, CALU, AFF3, PNN, TNFRSF10B, ZNF605, CLEC18B, ORC6, CCDC18, WASHC5, CPSF2, IFNGR1, NUDT8, SON, RSL1D1, VPS37A, MAGT1, TFAM, ANXA5, PNO1, GSTK1, SSR3, PHF6, FAIM, ATF1, CALM2, CDK8, MLPH, HSPA8, ZNF33B, ALG2, TFDP2, SNRNP40, NFIC, HS6ST1, HMGCR, DNAJB4, KLHL42, MSRB2, MXI1, MRPS27, FAM219A, SPATS2, NOSTRIN, TEAD1, TUFT1, RAD1, ETFA, SRPRB, MIS18A, GNL3, H2AC6, MDM2, TGS1, HEXA, SETD5, ALDH18A1, GNG5, HMGB2, FARSB, SEPHS1, MNS1, DNAJC3, GLUD1, SLU7, SRGAP1, IQCB1, LONP2, HMGN3, CBX5, PPP1R12A, RGS4, SQSTM1, LTAP1, CNOT2, PHC2, TMEM38A, MORF4L2, COPB2, FOSL2, H2BC26, SMARCA4, BLTP3A, DYNLL2, CCNB1IP1, ANKEF1, EPCAM, CCAR1, UBE2E2, APLP2, MSL2, GULP1, TAF9, GALNT1, C8orf33, CENPP, EIF1, ZC3H12A, SLC45A2, SEC22A, RPL14, GADD45G, CCZ1, TRIR, CBX3, TTC21B, ZNF829, KIF27, LRP3, RO60, SFXN1, ZNF777, GTF2H1, NUCLEOLIN, GDPD1, PRCP, ALPK3, SRPK1, RPL7L1, ZNF283, PARK7, RPS14, VPS8, RRN3, KIAA0319L, COPB1, ALKBH5, CHIC1, PHF7, ALG9, HOXB13, CCDC6, CBX6, FBXO9, RPL18, USP39, DCUN1D4, MYLIP, ATP5PB, CEP152, TBC1D20, PDCD11, ZNF287, NSDHL, CKAP5, SLAMF6, JUN, ROCK1, KIF11, TMEM238, USP15, FAAH2, NCAPD3, RNF7, MTMR12, EXOC4, SDHD, ZNF721, LACTB2, KLK2, PSAT1, APH1A, SLAIN2, PPIF, LUC7L3, NXPE3, ZNF780A, MRPL45, RPS23, USP54, ZNF32, ARID5B, ZNG1F, SHMT1, QRSL1, UGT2B15, DNASE2B, CENPL, CNTNAP3, ACSL3, HMGB1, SNRPA, EIF4A3, SLC30A5, ACADSB, ATG101, TOMM22, MOCS3, GUCY1A1, PGK1, LAMP2, ZPR1, RAD50, MCM6, NSRP1, M6PR, LIMCH1, BMPR1B, NAA20, SLC3A2, ACTR5, NUDT3, PRPF40A, CPPED1, ICE1, PGLYRP2, NUP155, HIBCH, MPDZ, TRMT10C, ABHD13, KARS1, RFX5, ATP6V0E1, BLOC1S6, FBXW7, TMBIM6, RPS8, SCAF4, SNRNP48, TRAP1, MRS2, PAFAH1B1, ADISSP, INTS6, CLK1, GRINA, NFKBIL1, LARP7, WBP11, TSNAX, BRWD3, WASHC2A, SRRM1, DNAJC13, GTF3C1, ZCCHC9, C1orf174, TIA1, DPY19L1, DHX40, ERI2, TSC22D1, NAA50, CNOT6, FAM204A, BPNT2, SEC23IP, TASOR2, TMEM267, N4BP2L2, ZFP36L2, NECAP1, RCC1, FAM120B, EIF3E, DNAJC21, SPON2, PNLDC1, CFAP69, TIMM8A, ZNF518B, UGT2B17, OGFOD1, AIMP1, PLGLB2, ZMAT2, CDC7, CD9, TXNRD1, MISO1, PPP2R5A, RINT1, ZNF845, CLTC, VRK2, DDIT3, IL6R, PCBP1, PAICS, PEX7, USP8, SLC25A40, HPRT1, CLIC2, SINHCAF, POGZ, ZNF638, MOAP1, CS, MEST, MLF1, NEK4, ATXN10, MARS2, ANLN, PHF20L1, NLK, RNF2, NUDCD1, RPL6, MAT2A, GPR156, TMED3, H3-3B, TMEM39A, CCDC174, ASCC2, PIAS2, RAB22A, ARMC10, TUBA1B, ZWINT, FTH1, ALG6, ACTR10, RAMP1, PSMC1, HNRNPL, CHD9, MYO6, CTNND1, IVNS1ABP, NAP1L1, SLC71A2, TAF7, SPINDOC, RMI1, THNSL1, YTHDF2, TMEM11, SRSF7, TARS1, ANXA7, WHAMM, MRPS33, PPP3CA, S100A11, PTAR1, CHST3, ADSS2, NCBP2, BTG2, ZMYM5, NOP58, RPS6, ZNF14, MDH1, ZNF787, PRMT2IP, SRP14, CDCA7L, PSMG1, C11orf71, CYFIP1, MZT1, TMEM240, PSMG2, CLEC17A, WDHD1, RFC5, DNAAF5, RNF19B, SLC66A2, PDHX, TENM1, NPDC1, ZZZ3, PEBP1, PRC1, GRPEL1, USP38, RAB35, OLA1, PCDHB4, RSPH10B2, RIC8B, RAB12, EPC1, DR1, RIPK2, DGUOK, RIOK2, YTHDC1, HNRNPC, TIMM23, DCTN2, EXOSC3, PSMB3, RPF2, NIFK, PELP1, YES1, ZNF277, LACTB, EXO5, DCTN6, TARDBP, TMEM123, RBM33, PHB1, NPEPPS, TOB2, PUS7L, PLA1A, NOL11, CUL4A, CCNT1, XPO1, GALNT3, SMAD2, COBLL1, CEP43, SLC75A1, RPL34, PBDC1, ZNF703, RPS19, EPHX3, ZNF740, ANKRD54, TYW1, KHSRP, STK39, UGP2, NDUFS5, PPIH, SLC16A6, NCS1, LCMT2, GGCT, GTPBP4, NAA11, RPS6KC1, EID1, ESYT2, PLOD1, ACAT1, TXNIP, FNIP2, WASF2, ZNF274, KANSL2, SRSF2, UBE2A, ARV1, ATP1B3, DDX5, CDC123, GID4, PPIL1, MYBBP1A, GTF3C3, ORMDL1, RPP40, TMEM14A, OSBP, TGFBR1, MRPS23, ACTR2, DIMT1, VASP, MRPL50, CNOT11, BTF3L4, PNPT1, SGSM3, RPS15A, SCAP, DNAJA3, GAK, GNPNAT1, PAIP2, CUTC, BRI3BP, RPSA, UCHL5, SNX2, XXYLT1, BRAP, ORC2, PYGO1, LDHB, ATP5F1A, NCAPG, SLC30A4, TXNDC12, PGM2, CENPU, ADCY3, ARPP19, TRIM5, KNTC1, RAB21, VPS13D, SRBD1, ACTB, ERRFI1, NOPCHAP1, KLF6, ACTR3C, ZC3H7B, CYB5A, AKAP10, NSA2, SEC24B, S100PBP, JAGN1, C6orf62, AP1S1, ANKRD27, NIP7, STC2, SMIM20, SEC63, AFG1L, SACK1H, IRF2BP2, MPLKIP, RBM7, PARP2, ZNF678, GPT2, CSNK1A1, TPT1, UPF1, RIT1, CATSPERB, MGAT1, ZC3H15, ANAPC5, IQGAP3, ZBTB7B, MASTL, PCF11, MRPL57, ELP4, KLHL24, MRPS35, TFG, ATP2A2, DCAF12L2, UTP20, AQR, RPGRIP1L, CST3, GUCA2A, HSPA4L, BCLAF3, SESN3, ATG12, SP1, SESN1, TRAPPC8, PDHA1, CTBS, RNF38, RRS1, POFUT1, PPP4R1, GPBP1, HPGD, RNF138, SLC25A24, ASAH2, CD320, NACC1, UCK2, HERPUD2, COPS4, LPP, UBE2D3, TRIM11, NKAP, CHD1L, MME, METTL2B, CKB, KPNB1, CKAP4, F11, ITGA10, EMC3, NDFIP1, MYNN, ERO1A, TMED4, CCNQ, FKTN, HNRNPK, EXOC5, REPS2, TPP1, KIF1C, TMEM59, MSI2, ICMT, PSMB4, SERINC3, GLE1, FKBP5, ATP2B1, UXS1, CSKMT, PMEPA1, DIP2A, SLC71A1, RUMY2, COQ5, RIOX2, FLNB, ZMYM4, SLC39A10, MAGEA2B, ERCC8, INPP4A, ME2, VCL, COP1, CCDC12, ACRV1, MAGEF1, TMEM126B, METTL3, PRMT3, RPS20, PEX2, CHMP4C, GOLPH3L, NUP107, RAB32, CTNNB1, COX5B, ZSWIM7, THRB, FAM216A, ISCA2, FOXD4L5, UBB, FANCL, LAMTOR4, PRKX, ATP5MC2, ZNF239, DYRK2, RBM8A, UBE2T, RAB10, ACO2, STYX, NEDD1, ATXN7L3B, BARX2, PAK2, ENOPH1, EIF5A2, TYRO3, KANSL1L, CCNI, CLDN4, COPS3, SRP72, PRRC2C, DESI1, RNH1, ANAPC13, TRMU, SEC61A1, PRAME, CPA6, MED9, SNUPN, TTC27, RBBP4, C6orf120, PDRG1, VWA1, POGK, OSBPL3, PTGFRN, MAGOHB, TMEM97, HSD17B12, ZNF382, AP1M1, DPP7, HK1, DMXL1, SERAC1, SDHAF3, HNRNPA1, FOXN2, PRH1, PSMA7, PDCD4, EIF1AD, ATP5MK, CDK4, FAM193A, MTNR1A, YAP1, ACAA2, E2F3, GHITM, RBMX2, AVEN, SMS, AK4, RACK1, GDI2, EMC6, DNAJC2, POLR1C, NELFCD, SMCHD1, SYT4, SLC19A2, KLRG1, PEX14, MTPAP, MRPS30, COPZ1, GLTP, ZNF441, NUP210, CALD1, MCL1, SNX18, TRIM25, STAT5B, TRMO, TOMM70, CRK, TXNL1, KIF1B, CNOT7, SMIM15, IFTAP, CTPS2, RSL24D1, PKP2, RPRML, RSPH10B, PARP11, CCDC17, NUF2, WIPI1, CDC5L, ZNF107, TIMM21, SF1, KLF9, H3C8, HSPD1, FRMPD2, FAM171A1, DTL, GART, ABCC4, ARHGAP35, TPST2, PTGER4, LYPLA1, ANO6, TTF1, EEF1A1, PYGB, HOMEZ, ARHGAP11B, WDR43, ITPRID2, WASL, ATMIN, RARS1, PON2, DUSP3, PDCD2, MMAA, OXNAD1, RSPH3, CLCN6, GOLGB1, NACA, H3-3A, DUT, GPI, RFC1, TOP2A, DIP2B, HPF1, RPS27A, MRPL42, CYB5B, KDM6A, TAF1D, PYM1, CCNB1, KLHDC2, MCM7, GRHL2, SERBP1, CKMT1A, BOP1, ZNF30, SCFD2, SELENOF, SCFD1, PTPN4, PPP2R2A, TUB, MIA3, SETMAR, IARS1, NDUFA9, C4orf33, CCZ1B, SP3, FASTKD4, GTF2H2C, IRF6, ZNF736, WWP1, ATP11B, GNB2, TOR1AIP2, RNASEH2B, YWHAZ, IGF1R, MID1IP1, SHROOM3, SEC31A, TTC6, ARF4, SRPRA, SDHAF4, NSL1, NDST1, RPTOR, RECQL, MTMR3, ZNF326, TRIM33, IMMP2L, ANKRD42, SEC61G, PTDSS1, POLB, YIPF5, NARS1, ADCY1, MCPH1

Column: NIHMS2052781-supplement-4.xlsx-LNCaP95_10kb_1638_DOWNinCPSF1sh-Unnamed_6
Genes (1519): ARPC3, TRABD, GINM1, UQCR11, AIF1, HDGF, GARRE1, MEX3A, DENR, ZNF224, CXCR1, RPL26L1, TCEANC, GK5, CNN2, AQP3, CWC25, ZNF264, PPCDC, KRT222, UXT, PHLDB3, ZNF345, SLC25A30, CKLF, PAN2, TMIGD2, POLR2D, AIFM3, ZNF689, PIP4P1, IFNA21, OR5C1, NAA40, GPSM1, ZDHHC8, HDDC3, SIL1, PRPF18, TRPT1, ANXA8L1, INCA1, ARID3A, MEAK7, TAF1L, G6PC1, LIMS3, EIF3C, GTF3C2, ZNF813, TMPRSS9, AP2S1, MEIOC, IL17RC, DRD4, ITGB5, CUL7, C6orf132, DYRK1B, KIF17, BCL2L12, CABLES2, TIMM23B, TTPAL, AP1G2, LRRC75B, USP4, NUTM2B, TIMP2, VPS52, HORMAD1, TMEM45B, GPR84, DUSP16, DDR1, IFNA1, FRG2, SUPT5H, SCAF8, RGPD3, TEPSIN, POM121C, OR7D4, SLX4, ALDOC, SUV39H2, SBK2, WDR13, RAD17, SPATA2L, CYB5R3, HGS, APBB3, STX12, FAHD2B, C16orf90, SLC34A2, MRPS18A, ARFIP1, LRP2, POTEI, XPOT, C15orf40, GPKOW, PRMT9, METTL2A, WDR74, NPAS4, VSIG10, CXXC1, SYNGR1, BST2, NHS, PDZD8, CKS1B, PC, C2orf42, PABPC5, WDR47, ZFP36, HILPDA, ZNF541, KRTAP6-2, DPPA2, WWC3, MBTPS2, KDM2A, NKX2-8, PRDM10, FABP12, TRIM60, SMIM9, C19orf18, AASS, SUFU, HDAC7, PSMD8, FSD1L, CRYBG3, EIF3CL, BPIFC, MMS19, AVPR2, SNX22, RGPD4, MGAT4B, CCDC9B, NABP1, ALG13, OSER1, HDAC3, C1orf35, QPRT, ZNF891, MZT2A, ASF1B, CCDC157, CALN1, AMN1, CHPF2, TMED6, STOX1, PCSK4, AFMID, LUC7L, CCDC163, MRPL58, STN1, TMEM70, SLC25A15, KLHL12, AIRE, POMT2, SOCS4, SMARCC2, MORN3, NDUFB10, FBF1, GBA1, MAVS, RPUSD3, IL2, ZNF585B, ZNF19, RPL10, SLC16A5, DEF8, UGGT1, GRID2IP, TP53I3, OCLN, TMEM131L, ZC3HAV1L, GPR32, ESPL1, TAOK2, FNBP1L, DIXDC1, SRRM3, ALOX15B, GAL3ST1, RPS6KB2, SYNJ2BP, SLC29A1, PRUNE1, CALR, ADGRG2, C19orf47, PANX2, TLCD2, CRYZL1, CAMLG, HAPLN2, MTX3, SCN1B, PABPC4, MCF2L, CTC1, PTRH1, RBMS2, SPRED3, ELAC1, EFCAB12, P4HA1, MMP19, ELMO2, SHLD3, HMGA1, HTR3D, NOL8, CBX7, CD300A, H3-5, HNRNPUL1, DEDD, PRR13, SMIM1, ST6GALNAC2, RIN3, IER3IP1, GCSH, XPNPEP3, IER3, KLHL2, CA6, MAGOH, H2BC17, SERPINA9, PAM16, LMF2, ZNF555, SMG1, CACNA1A, CYB561D2, CATSPERH, ACOX1, JUNB, RPLP0, SLC60A2, TSC22D4, POTEJ, PTPN7, SAR1A, TNPO3, BCL6B, SUOX, PEX6, CDA, THTPA, LDHD, C5AR2, ARMH1, POLDIP3, SLC35H1, PHACTR4, SDHC, CTBP1, PAQR7, PRKACB, SMCO3, TTYH3, POLH, AMPD1, CHMP1B, SOAT1, OR3A2, C1orf105, SLC27A1, NCAPG2, SLC7A7, PUS10, HOMER1, LINGO1, CSMD3, CRAMP1, LRP1B, EIF4ENIF1, SLC11A1, RNF139, SP8, RNF41, FYTTD1, SLC25A23, CHP1, HAUS5, SLA2, PANX3, MRPL20, KISS1R, PDPK1, EP400, MAPK8IP2, USP3, ARFIP2, NMUR1, ELF4, CIRSR, BET1L, GTF2IRD2, MYMK, ZRANB3, CHSY3, EIF3D, GOLGA1, FAM227A, SUPT6H, OR2B11, ADA2, PHF23, YIPF2, MPP4, RGP1, ANKAR, NHLRC4, RBM15, EFCAB14, NAGA, SNX12, NPAT, NAALADL2, SLC37A4, SOCS1, TVP23B, GRIN2C, SCNN1A, TRERF1, TMEM65, CCDC71, TOM1L2, ZMYND10, FADS1, AKAP8L, TMEM63A, CLDN7, SDHAF2, SSX4B, LHFPL4, HTR6, NT5DC1, ZNF169, ELF2, MRPL23, LPAR5, SLC25A6, SIRT5, CDH1, IFT20, DDTL, ECSCR, ZBTB37, TIGD5, FKBPL, VAT1, ZNF114, AP5S1, GPATCH3, CIART, DYNLT2B, TKTL1, P2RX2, ZNF614, NCKIPSD, GOLGA6L10, MRGPRE, USP37, GNAI2, PRR11, TTC13, SNX33, ZNF765, CSDE1, SS18L1, TEKT2, KLF1, PKLR, APRT, DARS2, PLIN2, SMN1, BOK, MICALL1, FGF22, CHD4, TCTN2, TIMELESS, TMUB2, ZNF17, EIF2B3, ABCG4, UQCC4, ATXN7L2, ZNF263, SLC35G6, MAMSTR, CPB2, PLVAP, FANCG, MAFG, ARMC7, PTX4, LIPE, GOLGA8A, ARMCX3, SACK1C, MRPL2, PEX10, MNX1, TMEM139, MIB1, ZNF597, ANKRD13D, FAM174A, IFI6, TRIM73, SLC7A6OS, GJB1, EFNA1, PMS2, MRGBP, NDE1, XAB2, MED26, ARID3B, NBPF14, BAIAP3, TRIM7, ATP13A1, PTPRJ, PRCD, TRPM5, WDR45B, ZDHHC20, EEIG1, WRAP73, RDH11, MTHFR, ATG16L2, AKTIP, FBXL18, POLR2J3, ANKRD39, ZCCHC10, RUSF1, ASIC1, ATP5MGL, TANGO6, TSKU, STAT6, ZNF696, EXOSC10, RIN2, C19orf44, GNB4, ZMYM1, NFX1, INTS1, RALGPS1, PPP1R14B, BROX, ZSCAN23, RAD51D, PYGL, CHFR, SWI5, ID2, RSPRY1, DKK3, ZNF587, SCAMP3, ARSG, BAIAP2, SERF1B, SOX10, G6PD, ZNF7, NPC1L1, ATPAF2, MRPL33, ABRAXAS1, CIMAP1B, STT3A, KCNB1, TSPAN31, PRMT5, BEND6, CORO7, P4HTM, IFFO1, IL31, OR13D1, NMB, NECAB3, UVRAG, NPIPA5, TMEM8B, FDFT1, SIM2, MPI, MISP, SLC16A13, ZNF586, SYT15, CCDC120, ALDH3B1, VPS16, PPP1R16B, PPP2CA, RPL23A, FAM135A, RGS7, KIF5A, CCDC158, PHF20, UEVLD, UPK3B, SNAP23, RAD52, KANK4, HEMK1, H2AC7, ELF3, PASK, NFS1, H3C14, IZUMO2, GPATCH2, PPP2R5D, NOTUM, NYAP1, MPND, ZNF491, YWHAB, ZNF75A, IDUA, ZSCAN5B, ITLN2, PPARD, UPF2, NFE2L1, ZNF852, TBXT, TMEM268, TSPAN17, AKR7A2, BTF3, NLRP2, DNAJC30, PI4KA, ZSCAN2, BORCS8, KRTAP12-1, LRRC15, PTCD2, RAG1, MYBPC1, HERC3, CFI, BTN3A3, TCF4, SRSF1, FRG2C, CACNB4, GNG7, SAAL1, IDH2, HSPB2, POTEE, HTR3E, SKA2, SIRAL1, HMGN4, AIPL1, POMK, RPL28, ACKR4, GSTT2, NDOR1, TMEM106A, NNAT, SSMEM1, ECE2, MOB1A, CHD3, S1PR2, ZBTB6, DPM1, SZT2, CALY, EARS2, LDLRAD1, BCL7C, BIN3, MBD1, ANGEL1, BCO2, LIN28A, SGTA, DUS4L, MAP3K5, DGAT1, KCNH6, ELN, CCR10, DMRTC1B, FNDC10, RAB19, RAB39A, AMOTL2, MYOZ1, MSTO1, APPBP2, ASB6, TTI2, SERTM1, UBE2I, ATP6AP1, SUMO1, MPL, GRIN1, ZNF10, SATL1, UGDH, PRIM1, PRRC2B, CYP2C19, AGPAT5, TFR2, MAX, GOSR2, MIGA1, NDUFAF2, CATSPERG, NINJ1, LRMDA, NADK, ADCY9, IL15RA, BSPH1, PCOLCE, H4C14, FCMR, CLN6, FHIP1A, KCNIP2, FNTA, TAF6L, CEBPZ, SPRING1, RNF141, TMSB10, ATR, ZNF446, SLC9A7, PPP2R1B, ICAM3, GOT1L1, FOXR1, RICTOR, LCOR, SNRPG, TRIM28, ZDHHC21, TAS1R1, ACSM3, POLR1H, ZNF385C, SCAI, NME1, GPR4, CTXN1, SNAPC3, SKIC2, ATXN1L, PDCD2L, FAM131A, POLR3D, C5orf34, CST6, AARS2, MMACHC, NRK, RAI14, WDFY2, TC2N, CLK2, MCM10, PDK3, SEC24C, GBP2, SLC35G2, ASPHD1, H3C15, LDB1, SRF, SPRYD4, CAMTA2, APOF, BBC3, EXOC3L1, CTAGE15, ARHGDIA, MED1, WDR89, TAF13, TRIM37, CBX2, SRL, CYGB, TAS2R19, SHISA7, NFU1, TM7SF3, LYSET, ROPN1, TRIM56, ERLIN2, RNF214, PDPR, DNAJC14, RNASE1, TMEM31, MED25, NTAN1, FMNL1, ORMDL2, KCNAB3, LDLRAP1, NCOA2, CCDC51, HES4, ZNF766, PRR15L, NDUFA3, SMIM14, POLR2E, PHF10, KLC2, EFNA3, SPATA32, KLHL11, PCMTD2, TRIM44, ARF1, CEP72, MPZ, SRCAP, C22orf15, SEMA4B, ZNF484, XRCC6, CPM, CILK1, SOCS7, CDIPT, FSIP1, CCKAR, DPP9, HSPB6, GOLGA8Q, MMP24, RNASEH1, ZNF589, CPT1A, CFL1, SLC39A4, NME6, KCNJ14, PHF13, DUSP11, VPS9D1, SS18L2, FASTKD5, NDUFV2, BTK, DDHD1, INTS12, TRIM23, FBXW10B, ARL1, H3-7, DNAJC18, PYCR1, COQ4, CTCFL, GTSF1, TBCB, FGD6, EPOR, KCNK6, RASGEF1C, PTPRCAP, PGD, STX4, RELL2, CD72, FAM156A, GCNT3, KLHDC3, L2HGDH, RELB, DNMT3A, ZNF654, RLIM, DDX56, TMED10, MLX, HARBI1, ENDOU, PPP6C, ALG12, FAM149B1, ALPG, H4C15, KHNYN, PELO, G2E3, CDH3, AKT1S1, PSMA1, MAPK11, CHAC1, FOXRED1, BCL2, ELOVL1, RETSAT, MPZL2, MTUS1, DENND2C, COPG1, KIF2C, CAPN7, KLHL17, KYAT1, OR6B2, PLAAT3, ZNF250, DLX4, CHMP6, BICDL1, UBAP2L, TMEM141, ATP6V0B, FUOM, DPH7, PPM1F, RNF130, ACOT7, GANAB, PHKG1, PANK4, KANK3, TMEM222, PAFAH2, PCTP, BNIP2, RMDN1, EML6, TMEM86B, ABHD16B, ZBTB16, CCDC47, CDK11A, SGSH, ETHE1, MEGF8, NRIP2, ZNF563, CREB3, DHTKD1, PITPNA, FBXW10, RNF181, TXNDC15, COA3, ETFRF1, MIP, PIK3C2A, ANTXRL, TSSK4, SAXO5, CCT6A, GNGT1, MEN1, ZSWIM4, ANGPTL4, COXFA4L2, PPDPF, TERF2IP, MLXIPL, TRIP6, SLC36A1, TCAF2, TMEM150A, SARNP, RCOR2, CDC73, PSMC6, PLEKHA5, SHPK, SCAMP4, PKD2L1, PPM1H, RTKN, DCAF4L1, H2AC25, MRPS18B, B3GNT6, ULK3, METTL27, BCAS4, VMA12, NCR3LG1, EHF, MBD3L4, VHL, SNU13, BRD8, UNC45A, B4GALT2, RAD23A, STYXL1, DRG1, STAT2, CLTB, OTULIN, H1-0, NCAN, ABHD14A, PGBD4, NPAP1, RUFY3, CADM4, PACSIN2, TIMCC, ROPN1B, GINS4, UPP2, EHD2, SUMO4, DET1, LPCAT3, NRSN2, PLEKHM3, COPZ2, CNNM3, ATG10, ATP5MG, ZNF576, ZNF425, B3GNT5, CD68, FCHSD1, TMEM62, OTUB2, DEF6, PLEKHA6, ALG10B, TAS2R30, GPR173, PNPO, CD27, FANCB, DOCK3, PPFIA3, DMRTC1, TSGA13, PTPN6, ESR2, ILF2, MUC12, TTC39B, SLC25A44, POLD3, FAM120A, FBXL20, UNC13A, SLC9A1, DNAJC24, PHLDB2, ACOT11, FGD1, BORCS6, TPPP, H2AJ, FKBP8, COL23A1, KIFBP, GAL3ST2, SBF1, ZNF841, STRN4, MOV10, CSF3R, GNA11, CDR2L, CERS4, AP5B1, BLOC1S2, TAS2R20, SAMD11, SUN3, WIPF1, ENTPD7, TSEN54, EEF2, NUP210L, MS4A3, RAB2B, GRAMD4, DENND2B, SARM1, RNF222, STK10, RNF4, FOXH1, ZNF415, NDUFA7, INCENP, H4C4, RAP1GAP2, SCNN1G, SPTLC1, RGPD8, ZNF525, ZNF624, HDAC9, FGD3, RUFY2, LZTR1, MSL1, MPV17L2, CPLANE2, MTA2, FAM117A, CPT2, ZNF432, POU5F1, FOXK1, DDX6, ITGB3BP, WHRN, SEC23B, TTL, IMP4, TMEM129, RGS17, ENO2, HMGB3, HES1, FLOT1, PSMA5, CCS, DNAJC6, SLC35E2B, NUPR2, POM121, AXL, NKD1, PCP2, TBC1D8, CDC20, RABAC1, PVR, APOOL, PYGO2, RBBP5, SYT5, GAPDHS, POTEF, ACBD7, CD226, ANXA4, FADS6, OPLAH, JHY, TNFRSF18, C1QTNF9B, TANGO2, BCAT1, SFXN2, MEI1, PIAS1, SLC20A2, CAMTA1, NOXO1, PDE7A, GLG1, RBMXL1, POLR2G, DDX59, SERF1A, RANGRF, YJU2B, SERPINF2, N4BP3, AGRN, LZTS3, ARPC4, ZNF805, LIG3, CTNS, AAK1, OR10D3, SIRT3, GOLGA8T, THAP9, HMGXB3, BNIP3, AMMECR1L, MSS51, GEMIN7, FMO5, CGB5, MED29, FUT3, PSMC3IP, ZNF784, ANP32D, LGI4, BBOF1, RANBP10, ZNF500, PDIA5, ASS1, ZNF391, C2CD4D, SYNE3, H2AZ1, EIF2S3, TNS4, FRMPD1, FAM162A, PER1, CFAP251, SRD5A1, GPR61, MRRF, POSTN, NR1H4, GID8, METTL6, EFCAB5, ZNF48, ZNF669, USP31, IL24, GNA12, TRPV2, PERM1, ACTG2, STK16, RAB3IL1, RCSD1, ZSCAN5A, TYW5, RHCE, VAMP3, GMFG, ACSBG2, CCDC39, CSNK1G2, NCLN, ANKRD23, CDKN1B, ZNF132, PDXDC1, ZNF677, ATP6V0A1, TGM4, C3AR1, FOSB, STX17, MYL5, RAD21, RBM41, CBARP, MUC15, GOLGA8K, ZNF440, CTAGE8, MROH7, ALG10, CCDC30, RNF223, DNAAF4, RCCD1, ENTPD6, MYO15A, PPP3CB, NTMT1, CD248, TRIOBP, ZBTB12, SPMAP2, FBXO2, CTRC, TOP3B, C1QL4, FRMD8, ARFGAP2, FHOD1, MAU2, NOL3, SLC66A1, STYK1, FZD2, AGBL2, MAGEB2, NIT1, TULP1, RD3L, PLEKHA4, GPR18, SLC43A2, ASL, DCST1, KMT2D, PLBD2, HINT3, TMEM245, GEMIN8, TSC22D3, ZNF837, VPREB3, ECSIT, HHIPL2, SENP5, SH3BP2, MIF4GD, NEBL, PURA, ZNF480, POFUT3, PCIF1, NAALADL1, ZNF460, GOLGA8R, PIGU, ZNF8, SLC28A3, TAS2R46, ZNF324B, RASA4B, MATN2, ORC3, CABP4, TARS3, LGR4, LSR, SYP, CCL27, MYBPC2, DPP3, NPIPA7, EHBP1L1, SMIM7, FBL, TFAP2C, UBE4B, GPD1, TAS2R31, HIC2, CCNJL, PSMA8, PHKG2, PDE6G, ZNHIT3, TRAPPC14, CAMK1, ZNF417, SENP3, MEX3D, GALNT9, UTP4, FILIP1L, HEXIM1, LSM10, MARK4, CDKL3, ATAD3B, TMA16, PROKR2, CPLX1, PSENEN, PCK2, ZCCHC8, TCF3, HROB, THAP8, GNL1, MYADML2, TBX1, GALR2, SDC1, DALRD3, PITPNM1, GAREM1, LARGE1, RAB3GAP2, H3C13, RAB40B, TM4SF19, IFT38, UBL5, B4GALT7, PGPEP1, ANKS3, MAB21L3, ACER2, RPS6KA3, MCTP2, GSDMA, DGKD, NCBP3, RIMBP3, LIAT1, PFAS, DCP1A, MMP17, SNX6, KCTD13, GRK6, ERBB3, TAC3, DSCC1, FOXK2, GREM1, CCDC32, ERCC1, SCD, GPR142, YY2, HAVCR2, ZSCAN21, GSTP1, RPE, SS18, CFAP119, AGRP, RPP25, F2R, SLC49A3, ZNF623, CXorf38, ZNF749, CHD8, CHRNB3, LXN, GSTT2B, CRY1, ZFP14, SMCR8, DHRS13, HRC, ARL16, RTL6, SHE, DHRS1, PTGR2, PFKFB4, PDLIM5, CTAGE9, DSC1, USP49, POLR3H, ZNF160, SGK2, VPS33B, BEX1, ZNF570, P4HA2, RNPEP, TESK2, HOXD3, DENND1C, FCHO1, MICAL1, ATG4B, ADAM17, INA, LCK, TMEM169, MRPL34, CCDC40, CGN, MYO1F, NUMBL, ZSCAN20, YY1AP1, FBLIM1, EIF4E1B, TUT1, DDX50, TRIM27, RAB11FIP3, GP1BA, AMT, PPP1R3B, ADD1, NLRP13, MLLT1, CFAP52, SLC22A7, IGFALS, CCDC124, COQ8B, MAST3, NXF1, TMEM86A, CCL24, ATP5MF, PRAMEF20, DOT1L, VPS45, ATAT1, RFTN2, CNPY3, OR10G3, ZNF70, CES2, TIPRL, MINDY2, DNASE1L1, AGO2, SLC2A6, RNPS1, TMED7, ELOVL7, SLC25A19, SERINC1, NPIPA8, GRK2, USP32, RHNO1, MEA1, MSANTD3, ELAPOR1, CKS2, CSNK1G1, CASP10, RANBP6, ECEL1, H1-4, TGFB2, IQSEC3, C11orf24, MMP11, RPL13A, PPRC1, HERPUD1, MED8, ADGRA2, LRRC8E, ZNF320, SYCN, LDLRAD3, AGAP5, SLC25A11, GOLGA6L19, ZNF808, CCDC183, ENTREP3, MBOAT7, IL18BP, DACT2, GOLPH3, RASA4, GLUD2, KHDC4, CCDC61, BEST4, ZNF426, MSMP, ADCK2, ESRRA, HASPIN, PFDN6, ARMC5, PTGES3L, IER5L, RHBDF1, HRAS, GJC3, TEAD3, INPP5B, NSD3, GPN3, SET, TEX12, ACSF2, SRRM2, TMT1B, WFDC11, CSNK1E, CRB3, BCR, MTRES1, CA14, GLT8D1

Column: NIHMS2052781-supplement-4.xlsx-22Rv1_Intron_327_UP_in_CPSF1sh-Unnamed_6
Genes (302): PCYT1A, CFAP141, PIK3C2G, RARB, TERB1, ACTR6, SMG7, NIPA2, SDHD, CRB1, NREP, NEK11, IQCN, SEC14L1, H2BC5, MORC4, MOBP, PHYHD1, SOX6, NDST3, TTC7B, ATP5MC2, CHST11, ARHGEF2, THRB, DNM3, CASS4, SACK1E, TMEM179, NDUFA10, GLCCI1, SPMIP6, ZNF775, DDB2, BAG1, CNIH3, PAPPA2, ALPK3, WDR49, CLNS1A, CCDC73, RPS20, EFCAB8, PSMB5, MMP16, RPL37A, PSTPIP2, TIAM2, RAPGEFL1, KHDRBS2, BTBD16, TMCC3, YAE1, CCDC43, LRGUK, CLTA, PATL2, PIGC, DOK3, MAP1B, CABLES1, C1D, RFC3, PSMG4, C2orf15, CD96, MAP4K4, BLCAP, TMEM231, ADAM32, SLC23A3, DNAJB13, POLN, FN1, CHRM2, NUP210L, QTRT2, ZNF800, MCPH1, CMTM7, RPS4Y1, TMED3, TCAIM, RPS27L, ST8SIA1, QRICH2, NEB, RUMY1, NOXRED1, CFAP70, NLN, RUMY3, ZMIZ1, YIPF7, PLAC8L1, KCNH5, TFRC, H4C15, TCHP, SLC39A10, ROBO1, SEC13, SIVA1, SLIRP, ANKDD1B, PILRA, SLC9B1, TWIST1, TASP1, ASAH2B, HDDC2, MYH15, AHNAK, CUBN, EFNA5, MAST4, VWCE, FBLN7, ZNF546, RPL31, RIDA, DYNLT2, GPC6, SLC9C2, C3orf22, RYK, FAM110B, PTS, OARD1, MPRIP, CYP27A1, CDHR2, DAZAP2, APBB1, MTERF4, DCST1, E2F5, LINS1, GUCY1A2, CSKMT, CD320, RAD18, PPIA, MKRN3, MYRFL, C6orf52, RALYL, EPHA3, PPP1R42, KALRN, GPR156, MRPL13, ATP6V0E1, CHODL, WDR74, H2AC6, KLRG1, PRKD1, GPR85, WWP1, C16orf95, CDH12, LAT2, RUMY4, EFNB2, H4C14, ZNF91, HSP90B1, MSH4, RUMY2, NNMT, CATSPERB, CLDN12, PGM5, PHF3, TRIM59, CHMP6, RPS10-NUDT3, SORCS2, LPAR3, PRDM10, CDKL3, NDUFAF6, FRMD3, CCDC102B, DHX36, COLQ, EPHB1, RPL27A, AVIL, RGS11, MITD1, DNHD1, TMEFF2, NOS1AP, DDX56, STXBP5L, ANK3, AEBP2, DIO2, GTPBP3, GDAP1, TNFRSF19, AGBL3, C1S, ZNF706, NEXN, GRM8, MRC2, EIF2B5, MTFR1, ADCY10, HPRT1, SSUH2, CEBPZOS, SPDYA, EFR3B, ITGA2B, C2orf69, IWS1, RPS9, TMEM116, COG6, EGFR, ZNF705A, TERF2IP, UQCC3, APOLD1, LRRC69, PPP3CB, B4GALNT1, PCNX4, VWA3A, RGS5, IGSF1, ST3GAL3, TMC2, CFAP161, TMEM25, PDCL2, CPNE3, RPH3A, LRFN5, KRABD5, ST3GAL1, UQCC5, MBOAT2, TENM2, RHOU, VOPP1, MRPL33, WWTR1, SCG5, ST7, NCAM2, PTPRS, TRMT44, GALNT2, FLACC1, CFAP43, AOX1, CORIN, WDR88, ANKS1B, NDUFB9, ZCWPW2, MGST1, DKK2, PSD3, RCC1, RHOF, CCDC62, PRRX2, RASGRF2, PIN4, CACNA1D, DIPK2A, SUDS3, PTCH2, ABCA10, HSD17B3, ZNF248, CYP2C19, XPNPEP3, HUS1, NDUFC2-KCTD14, SPAG16, IMPG2, PRSS27, GABRR2, BRI3, DDR2, PEX5, SRGAP3, FLRT2, UBE2E3, MAX, CPOX, ADGRF3, MSH6, MID1, ADHFE1

Column: NIHMS2052781-supplement-4.xlsx-22Rv1_Intron_249_DOWN_inCPSF1sh-Unnamed_6
Genes (239): EFHB, NBEAL1, ALDH3A2, ANKRD36, SLC1A1, PEX1, PEG10, KCNU1, PROS1, PUM2, IARS1, DNMT3B, EHF, RBM47, CFAP20DC, PAK3, PDP2, FREM2, HPF1, POLE2, PPP3CC, KDM4C, ZMYM4, SPATS2L, AMBRA1, PSIP1, MRPS30, ELL2, EEF1A1, SNRPD3, TPT1, RBL1, GALNT7, COQ5, ALDH1L2, POFUT4, FILIP1, OPHN1, LHCGR, PON1, WDR44, PDE4D, RNF157, HNMT, NUCB2, SAMD4A, ANKRA2, ACSBG1, PAWR, SIK3, SNX6, LPP, PDE1A, SLC44A3, MTHFD1L, HGF, SLC22A3, PITPNC1, PCOLCE2, MPDU1, SLC17A5, TIRAP, ESYT2, EIF3J, KIAA0586, WDR17, FAM177A1, POU6F2, SLC35F1, CAST, TCP11L1, PTPRB, CHRNB4, UCK2, SLC16A3, NACA, XPO5, RPL24, NR5A2, PEX5L, KCTD8, MIGA1, ACAT2, TPD52L1, NSUN7, TXNDC16, TRIB1, SNU13, INTS10, CAMK4, OGFRL1, ADGRB3, TET1, SMARCA5, SLFN11, LMO4, CDIN1, STRIP1, GNPTAB, STAT1, BRCA2, CP, TBC1D8B, SCNN1A, SLAIN1, EVA1C, YY1, HAPSTR1, ASAH1, RPGRIP1L, GRB14, SLC47A1, SRP72, SENP7, SREBF2, FDFT1, LRRC28, AMMECR1, IRX3, GDF11, MOXD1, ZC3HAV1, DBF4, CHSY3, JAKMIP2, LCA5, EIF2B4, ZSWIM4, ALKBH1, FRMD5, PRLR, COL4A3, EFCAB10, BCAP29, SOX5, HPS1, HMGCS1, TOM1L1, COX7B2, AMPH, SCD, WDHD1, SLIT2, KCNT2, GRHPR, MTUS2, TCEAL9, NUCLEOLIN, TRIM56, LHFPL3, GGTLC2, RPS7, PTBP3, ANKRD54, SUCLG1, SLK, UGT2B15, PLEKHA5, TSG101, GLIS3, MAP2K1, CR1L, MGAT4C, DST, GPM6A, CENPL, FTO, CA10, AARS1, SORBS2, NDE1, MTRES1, TOX3, B3GNT3, DDIT3, CADPS, LYLDT1, KAT8, SPATA6, EHHADH, PCNX2, RSF1, KLHL27, WWC1, RPL34, SSX3, SGCZ, GLRA3, MYO6, NOL7, AMD1, TRIM36, CNTN1, SHTN1, KIF2C, ITPR2, BBX, SLC46A1, MFSD12, IRS1, EXOC3, CHCHD3, ARMC10, TUBGCP3, CNR2, AKR1D1, DOCK9, SQLE, TFPI, PARM1, ZNF208, FAM111B, EIF3E, CEPT1, ATP6V0D2, PLEKHA6, FAM177B, ICA1, HELLS, ZNF326, RPAP3, WRN, ZNF69, TMEM143, ASNS, RPL5, TCEAL8, CAMK2D, PLPP3, GMPR, AK7, COLEC12, SPRED1, CYP3A5, STEAP1B, SPAG9, ZNF711, PTCHD1, KCTD3

Column: NIHMS2052781-supplement-4.xlsx-22Rv1_CDS_22_UP_in_CPSF1sh-Unnamed_6
Genes (20): MAP1B, TGS1, AKAP12, MYH15, THAP2, SLC39A10, ALPK3, POLR1D, CSTF3, LSG1, CKAP5, ZFHX4, DSEL, NBPF11, CDKL3, KDM5B, POP1, PCF11, GOLGA3, NAPRT

Column: NIHMS2052781-supplement-4.xlsx-22Rv1_CDS_31_DOWN_in_CPSF1sh-Unnamed_6
Genes (30): HGF, TMEM18, GNPTAB, NUCB2, KIF15, ATP5F1C, STARD10, HMMR, RPL34, SAP30, SMC2, MYO6, ARL4A, BEX1, DNAH11, PHLDB2, HEBP2, TFPI, CYP51A1, MAN1A2, BNIP3, HMGB2, RPS7, RRM1, COX20, PET117, TOX3, UACA, GARIN5A, SLC16A3
